Paper: PMC12455821
Gene lists read by software from the paper's tables and supplementary files (Rummagene). Names were converted to human gene symbols, whatever the organism studied; row order is not kept.

Column: 13059_2025_Article_3724.nxml-Table_1-Gene; 13059_2025_3724_MOESM1_ESM.xlsx-Table_S7-Table_S7_Novel_exon_validation_Genes_final_PCR_primers_and_additonal_details_for_validation
Genes (10): SLC30A9, XRN2, RFTN2, CLCN3, GRIA1, CNTN4, PTK2B, SORCS3, GRM3, NEGR1

Column: 13059_2025_3724_MOESM1_ESM.xlsx-Table_S3-Table_S3_Primers_PCR_conditions_and_additonal_details_for_risk_gene_amplicons
Genes (33): CACNA1C, SNAP91, PTK2B, XRN2, DCC, RFTN2, MAPT, CPT1C, SPPL3, LMAN2L, ATG13, NEGR1, CSMD1, AREL1, CNTN4, CLCN3, PLCG1, GRIA1, SORCS3, KLC1, CHADL, DOC2A, PREX1, GRIN2A, GRM3, PACS2, GABBR2, CLU, PRMT7, ITIH4, ENKD1, SLC30A9, GATAD2A
